Paper: PMC2680502
Source: Rummagene, which extracts columns of genes from supplementary tables. Genes are given as human symbols even where the study used another organism, and not in the table's order.

Column: v1.xml-TABLE_2-Unnamed_0
Genes (5): CCN2 EDN1 EDNRA EDNRB IL6
